Gene lists read by software from the paper's tables and supplementary files (Rummagene). Names were converted to human gene symbols, whatever the organism studied; row order is not kept.

Genes (10): PLD1, F2, UTS2R, GNRHR, DPP9, DPP8, DPP7, ADAMTS5, MEN1, ACHE
Column: RA-014-D4RA01501K.nxml--Common_name

Paper: PMC11008671
